Source: Rummagene, which extracts columns of genes from supplementary tables. Genes are given as human symbols even where the study used another organism, and not in the table's order.

Genes (46): CCR7 CD4 CD3D STAT1 STAT3 IL17A CD79A STAT6 FOXP3 CD8A VSIG4 NKG7 CD3E CXCR2 TGFB1 KLRD1 KLRF1 TPSB2 CD19 CD2 CD3G CXCR5 STAT5B GATA3 HLA-DPB1 HDC MS4A1 CD8B STAT5A CD163 BCL6 GNLY HLA-DPA1 PTGS2 CD68 CD79B CD86 IL6 LAG3 FCGR3B HLA-DQB1 IL10 HLA-DRA TPSAB1 CCL2 CTLA4
Column: fimmu-14-1128244.nxml--Gene_markers
Caption: PLEKHA4 and diverse sets of immunological markers were assessed. As listed in Tables 1, **2**  Correlation analysis between PLEKHA4 and various gene markers of immune cells in the CGGA-LGG (mRNAseq_693) cohortCD8ACD8BCD3DCD3ECD2CD3GCD4CD19CD79ACD79BMS4A1CD86CD115 (CSF1R)CCL2CD68IL10TNOS (NOS2)PTGS2CD163VSIG4TGFB1CD11b (ITGAM)CCR7FCGR3BCXCR2KLRF1GNLYNKG7KLRD1HLA-DPB1HLA-DQB1HLA-DRAHLA-DPA1CD11C (ITGAX)T-bet (TBX21)STAT1GATA3STAT6STAT5AIL6BCL6CXCR5STAT3IL17AFOXP3STAT5BPD-1 (PDCD1)CTLA4LAG3TIM-3 (HAVCR2)TPSB2TPSAB1HDC

Paper: PMC10560889
